Paper: PMC7140889
Source: Rummagene, which extracts columns of genes from supplementary tables. Genes are given as human symbols even where the study used another organism, and not in the table's order.

Column: genes-11-00268-s001.xlsx-Supplementary_Table4-Unnamed_1
Caption: Click here for additional data file
Genes (1475): AADAC, AAGAB, ABCB8, ABCC12, ABCC2, ABCC6, ABCG4, ABHD1, ABHD17A, ABO, ACAD8, ACAP3, ACBD3, ACKR5, ACO1, ACP6, ACTA2, ACTB, ACVR2A, ACYP2, ADAM12, ADAM19, ADAM7, ADAT1, ADCY1, ADCY3, ADD3, ADGRE1, ADK, AFDN, AFG2A, AGA, AGAP1, AGO2, AGTR1, AGXT2, AK4, AK5, AKAP5, AKIRIN1, ALDH18A1, ALDH4A1, ALDH8A1, ALG5, ALKBH2, ALLC, ALOX12, ALX3, AMMECR1L, AMT, ANAPC16, ANHX, ANKH, ANKIB1, ANKLE2, ANKRD30B, ANKRD34A, ANKRD35, ANKRD37, ANKRD9, ANO9, ANP32B, ANTXR2, ANXA1, AOAH, AP3B1, AP3M1, AP4E1, AP4S1, APC, APEH, APLF, APMAP, APOBEC3A, APOBEC3A_B, APOBEC3F, APOBEC3G, APOBEC3H, APOL6, ARAP1, ARB2A, ARG1, ARGLU1, ARHGAP12, ARHGAP32, ARHGAP35, ARHGEF18, ARL14EP, ARMH2, ARNT, ARRDC3, ASAP1, ASB1, ASB5, ASCC1, ASCC2, ASCL5, ASPSCR1, ASXL1, ATG7, ATG9B, ATL1, ATL2, ATOH7, ATP1B1, ATP1B2, ATP2A3, ATP2B2, ATP5F1B, ATP6V1G1, ATP8A2, ATRAID, ATRNL1, AURKAIP1, AURKB, AVPR1A, AZU1, B3GALT2, B4GALNT4, B4GALT3, BAIAP2, BANF1, BARX2, BBX, BCAN, BCAS4, BCL9, BET1, BHLHE40, BICC1, BIVM-ERCC5, BLCAP, BLK, BMF, BMP2K, BMP3, BMPR2, BOD1, BPTF, BSCL2, BSN, C10orf143, C10orf62, C11orf16, C11orf42, C11orf68, C12orf60, C12orf71, C14orf93, C15orf61, C1QTNF1, C1orf35, C20orf204, C3orf62, C5AR1, C5orf22, C5orf34, C5orf63, C6orf15, C7orf57, C9orf57, CA14, CA7, CABLES2, CABP2, CABP7, CABS1, CACNA1S, CACYBP, CALCRL, CALD1, CALM3, CAMKV, CAMSAP2, CAPRIN2, CAPZA1, CARMIL1, CAST, CATSPER1, CATSPERD, CATSPERZ, CAV3, CBL, CBX1, CBX3, CBX7, CC2D2A, CC2D2B, CCBE1, CCDC106, CCDC12, CCDC154, CCDC167, CCDC170, CCDC185, CCDC42, CCDC43, CCDC71, CCDC73, CCDC81, CCDC87, CCHCR1, CCL24, CCNH, CCNO, CCT6A, CD109, CD248, CD28, CD300LG, CD37, CD3D, CD83, CDC37, CDC42, CDC42EP3, CDCA2, CDHR4, CDK5RAP3, CDK8, CDKN2A, CDNF, CELA3B, CELF1, CEND1, CENPF, CEP112, CEP152, CEP72, CEP97, CFAP97D1, CFI, CHCHD7, CHGB, CHID1, CHMP4A, CHMP4C, CHPT1, CHRNB1, CIMIP7, CISD2, CISH, CKAP2L, CKS1B, CLCA2, CLCF1, CLCN7, CLDN23, CLDN7, CLEC16A, CLYBL, CMIP, CMTM3, CMTR1, CNOT1, CNRIP1, CNTN6, COASY, COBLL1, COG7, COL16A1, COL27A1, COL7A1, COMMD6, COMMD9, COPG2, COPS7B, COPZ2, COQ4, CORO1A, CPAMD8, CRB1, CREB5, CRELD1, CRELD2, CREM, CRIPTO, CRISP2, CRK, CSAD, CST7, CTCFL, CTDSPL, CTR9, CTSK, CTSS, CUBN, CUEDC2, CWC27, CWF19L2, CYB561, CYLD, CYRIB, CZIB, DAG1, DALRD3, DAPK2, DCLK3, DCP2, DCPH1, DCTN2, DCUN1D3, DDA1, DDHD2, DDIT3, DDIT4, DDR1, DDX28, DDX47, DDX56, DEFA5, DEFB132, DEFB134, DENND11, DENND1B, DENND4A, DEXI, DHRS7, DHX38, DIPK1C, DIS3, DLGAP2, DLGAP4, DLGAP5, DMPK, DMRT3, DMTN, DMWD, DNAJA2, DNAJB1, DNAJC1, DNAJC15, DNAJC3, DNM3, DNMBP, DOCK5, DOCK9, DOP1A, DPRX, DR1, DRC10, DRC12, DROSHA, DSTN, DTD1, DUS2, DUSP18, DUSP26, DUSP3, DYNC1LI2, DYNLT1, DZIP1, E2F6, EBF1, EBPL, ECD, ECSIT, EDN3, EEFSEC, EFCAB12, EFNB3, EFTUD2, EHD4, EIF1AD, EIF2B3, EIF3M, EIF4A1, EIF4A2, EIF4H, ELAVL2, ELAVL3, ELK3, ELL2, ELMO1, ELMOD3, EMILIN1, ENO4, ENPP4, ENTHD1, ENTPD2, EPB41L4A, EPM2A, EPRS1, ERCC5, ERICH1, ERICH4, ERICH5, ERP27, ESR1, EXOC2, EXOC8, EXOSC10, F5, FAM110C, FAM120B, FAM131C, FAM167A, FAM169A, FAM171A2, FAM221A, FAM24B, FAM43A, FAM53A, FAM81A, FARSA, FBLIM1, FBRSL1, FBXO21, FBXO22, FBXO33, FBXO34, FBXO39, FBXO46, FBXO48, FCRL6, FEM1B, FGD6, FGF11, FGF17, FGF18, FGF19, FGF3, FGFR1, FGFRL1, FIGN, FILIP1, FIRRM, FLRT3, FMO2, FN1, FNDC3A, FOLH1, FOS, FOSL2, FOXA3, FOXC1, FOXD1, FOXI2, FOXP1, FRG1, FSD1, FSD2, FSHB, FST, FSTL1, FSTL3, FXR2, FYN, FZD1, FZD7, GAB1, GAB4, GABBR2, GABRA1, GADD45G, GAL3ST3, GALNT17, GALNTL6, GARIN4, GATD1, GCM2, GCNT1, GCNT4, GDAP1, GEM, GFAP, GFM2, GFPT2, GGTLC1, GHRH, GHSR, GIN1, GINS4, GJC1, GLI4, GLIS1, GLP2R, GMCL2, GMDS, GMEB2, GMNC, GNAI2, GNAT1, GNGT1, GNPTAB, GNRH1, GOLGA3, GOLGA7, GOLIM4, GOLPH3L, GPATCH8, GPHB5, GPLD1, GPR146, GPR158, GPR176, GPRC5C, GPRC5D, GPS1, GPX1, GRB14, GREB1, GRIK1, GRIN2A, GRINA, GSDMD, GSTP1, GTF2F2, GTF2H4, GTF2I, GUCA2B, H2AC1, H3-5, HAMP, HAND1, HAUS4, HAX1, HBS1L, HCLS1, HCRTR1, HDC, HDDC2, HEBP1, HECW2, HELZ2, HEMGN, HIF1AN, HINFP, HIPK1, HIPK2, HLA-C, HLF, HMGA1, HNRNPA2B1, HNRNPLL, HNRNPR, HORMAD1, HOXA10, HOXB1, HOXB2, HOXC4, HOXC5, HOXC6, HOXC9, HPCAL1, HPS6, HRH1, HSD11B1L, HSD17B6, HSPA14, HSPBP1, HSPH1, HTR6, HUS1B, HYAL1, HYAL3, ICAM1, ICAM5, IDI1, IDI2, IDUA, IFFO2, IFNG, IFRD2, IFT54, IGF1, IGFBP6, IGSF11, IGSF23, IHO1, IL10, IL1A, IL1B, IL26, IL36RN, IL37, IL38, IMP4, IMPA1, INCENP, INO80D, INPP5A, INS, INSL4, INTS1, INTS11, INTS9, IP6K1, IQCH, IRF6, IRS2, ITFG1, ITGA11, ITGA2B, ITGAV, ITGAX, ITGB5, ITGB6, ITGB7, ITGB8, ITGBL1, ITPRIP, IYD, JDP2, JMJD1C, JMJD4, JMJD6, JPH1, KASH5, KATNAL1, KBTBD12, KCNA1, KCNAB1, KCNE3, KCNH4, KCNH7, KCNJ4, KCNQ1, KCTD10, KCTD11, KCTD8, KCTD9, KDM4C, KDR, KHDC1, KHK, KIAA1328, KIF18B, KIF1B, KIF3B, KIFAP3, KLC1, KLF16, KLF5, KLHDC10, KLHDC8B, KLHL18, KLHL6, KLK10, KLK15, KLK9, KRT222, KRT24, KRTAP10-2, KRTAP10-3, KRTAP5-7, KSR1, KYNU, LAMB2, LAPTM4A, LATS2, LDAH, LDHAL6B, LDLRAD3, LENG9, LHFPL2, LHX9, LIMS2, LIN28B, LIN7A, LINS1, LIPF, LIX1L, LMCD1, LMF1, LMOD1, LONP1, LRIT3, LRP1B, LRRC10, LRRC45, LRRC8A, LRRC8E, LRRC9, LRRFIP1, LRTM2, LSG1, LSM1, LSMEM2, LYSMD4, MAB21L3, MACIR, MACO1, MAF, MAGI2, MANBA, MAP1LC3B2, MAP2K5, MAP2K7, MAP3K7CL, MAP4K5, MAPK11, MAPK12, MAPK6, MAPK9, MAST4, MATN3, MB, MBD5, MBD6, MCAM, MCOLN2, MDH2, MED8, MEF2A, MEFV, MEN1, METTL18, METTL21C, METTL24, MFHAS1, MFSD2B, MFSD6L, MICOS10, MICOS10-NBL1, MICU1, MIER3, MINPP1, MIP, MLLT10, MLNR, MMD2, MMP12, MMP21, MMP8, MOB3A, MOGAT1, MON1A, MORC1, MPDU1, MPO, MPP3, MPPED2, MRPL20, MRPL23, MRPL37, MRPL42, MRPS14, MRPS21, MRS2, MRTFA, MSANTD4, MST1, MST1R, MT1A, MT1E, MT1F, MT1M, MTCH1, MUC17, MUC22, MUC6, MXD1, MXRA8, MYBL1, MYH13, MYH9, MYO16, MYO1A, MYO1C, MYO1G, MYO1H, MYO5A, MYOG, N4BP3, NAA30, NACA, NADSYN1, NAE1, NALCN, NAT2, NBEA, NBEAL2, NBL1, NBPF10, NBPF20, NCCRP1, NCOA1, NDRG4, NDUFA12, NDUFB8, NDUFS1, NDUFS5, NEDD1, NEMP1, NETO2, NFE2L1, NFKBIA, NFKBIZ, NHERF4, NICN1, NIN, NIPAL4, NKAIN3, NLRP10, NLRX1, NME7, NMNAT2, NMS, NMU, NNT, NOL11, NOL4L, NOVA1, NPAS4, NPFFR2, NPM3, NPRL3, NPTX2, NR2C1, NR5A1, NR6A1, NRBF2, NRBP2, NRDC, NRG1, NRP1, NRXN2, NSA2, NSMAF, NT5E, NTMT2, NTRK2, NUB1, NUDT13, NUDT15, NUDT4B, NUDT6, NUP37, NUP43, NUP88, NXPE3, OAF, OASL, OCEL1, ODF2, OGDH, OLFML2A, OLFML3, OLIG1, OR10AD1, OR10H4, OR10J1, OR2F1, OR4A47, OR4E2, OR4X1, OR52N2, OR6S1, OR8D2, OR8G1, OR8G5, ORC4, OSBPL10, OSBPL1A, OSBPL9, OSCP1, OTUD7A, OXCT1, P2RY2, P4HA1, P4HTM, PAF1, PAIP1, PAK4, PALMD, PAM, PANK4, PAPPA2, PARD3B, PARP10, PARPBP, PAX8, PAXBP1, PBLD, PBX1, PBXIP1, PC, PCDHB2, PCNX4, PDE6B, PDE6C, PDE6D, PDGFC, PDGFRA, PDGFRB, PDK4, PDLIM5, PEA15, PEAK1, PEDS1, PEF1, PEMT, PENK, PER1, PEX11B, PEX12, PEX19, PFAS, PFDN1, PFKFB4, PGAM5, PGD, PGF, PGPEP1L, PHAF1, PHC2, PHC3, PHF21A, PHF23, PHGR1, PHKG1, PHYHD1, PIAS1, PICALM, PIGN, PIGR, PIK3R6, PINX1, PIWIL1, PKD1L2, PKP3, PLA1A, PLAA, PLAGL2, PLCB3, PLCH1, PLIN3, PLPP3, PLPPR3, PLXNB2, PLXNC1, PMEPA1, PMFBP1, PMVK, PNPLA1, PNPO, POFUT1, POLD4, POLE, POLR1A, POLR2A, POLR3F, POLR3GL, POP4, POP7, POU2F3, POU4F2, POU6F1, PPCS, PPIP5K2, PPM1A, PPOX, PPP1R13B, PPP1R14A, PPP1R15A, PPP1R15B, PPP1R21, PPP1R2B, PPRC1, PRDM12, PRDX5, PREB, PRH1, PRKAA2, PRKACB, PRKAR1A, PRKAR2A, PRKN, PRLHR, PRMT5, PRPF31, PRPF6, PRR15L, PRR23A, PRR30, PRRG4, PRRT3, PRRX1, PRSS22, PRSS38, PRSS53, PRSS57, PRSS8, PSD4, PSORS1C1, PSORS1C2, PSPH, PSTK, PTBP1, PTEN, PTGER2, PTGES3, PTGS2, PTK2, PTMA, PTN, PTPN5, PTPRCAP, PTPRJ, PTPRN, PTPRO, PUF60, PUM1, PXMP2, PYM1, QPCTL, QRICH1, R3HDML, RAB12, RAB13, RAB24, RAB28, RABEP1, RAD52, RAD54L2, RARG, RARS1, RASA1, RASGEF1A, RASSF1, RBBP9, RBL2, RBM47, RBM5, RBM6, RBM8A, RBP2, RC3H1, RCOR2, RCVRN, RDH16, REEP1, REEP3, REN, RERG, REV3L, RFC2, RFC4, RFK, RFNG, RFPL3, RGPD4, RGS1, RGS18, RGS6, RHBDD2, RHCE, RHCG, RHOA, RHOU, RHPN1, RIIAD1, RIN3, RIPOR3, RMND1, RNF103, RNF113B, RNF123, RNF167, RNF6, RNLS, ROCK1, RPL24, RPL35A, RPP21, RPP25L, RPRD1B, RPS6KA1, RPTOR, RRH, RRS1, RSPH6A, RSPO3, RTCB, RTP3, RUVBL1, RXRB, S1PR3, SAFB, SAFB2, SALL4, SAMD10, SAMD4B, SART1, SBK3, SC5D, SCAMP1, SCAP, SCD5, SCGB1D2, SCGB1D4, SCGB2A2, SCGN, SCIMP, SCLY, SCML4, SCN11A, SCN4B, SCRIB, SCYL3, SDR16C5, SEC23A, SEC23B, SEC61A1, SELENBP1, SELENOO, SELENOT, SELPLG, SEMA3B, SEMA3F, SERPINA1, SERPINA2, SERPINA6, SETD6, SETDB1, SFTA2, SGPP2, SGSM1, SGSM3, SH3GLB2, SH3PXD2B, SHPRH, SHROOM3, SIAE, SIGIRR, SIGLEC12, SIGLEC6, SIM1, SIRT2, SIX5, SKAP1, SKIDA1, SKIL, SLAMF7, SLC10A7, SLC12A2, SLC12A4, SLC16A14, SLC16A6, SLC17A1, SLC17A3, SLC18A2, SLC22A12, SLC25A13, SLC25A2, SLC25A20, SLC25A22, SLC25A30, SLC25A32, SLC25A35, SLC27A2, SLC2A4, SLC30A3, SLC35B4, SLC35C1, SLC35G6, SLC36A3, SLC37A2, SLC38A6, SLC38A7, SLC39A7, SLC3A2, SLC46A2, SLC46A3, SLC4A1, SLC5A6, SLC6A13, SLC6A9, SLC9A4, SLC9B2, SLC9C1, SLCO4C1, SLCO6A1, SLF2, SMAD3, SMAD9, SMARCE1, SMCO3, SMG1, SMIM26, SMIM29, SMLR1, SMR3A, SMR3B, SMUG1, SMYD4, SNAP47, SNRNP27, SNRPD2, SNRPF, SNURF, SNX11, SNX16, SNX22, SNX30, SNX9, SOAT2, SORCS1, SOX1, SOX30, SOX7, SOX8, SPACA6, SPATA21, SPATA31D1, SPATA6, SPATA7, SPATS1, SPDYE4, SPECC1, SPEM2, SPICE1, SPINT1, SPMIP2, SPMIP9, SPRED1, SPRR1B, SPRR2D, SPRR3, SPRR4, SPRYD3, SPSB2, SPTAN1, SPTBN5, SPTLC3, SREK1IP1, SRM, SRP14, SRP19, SRP9, SRRM4, SSR3, SSUH2, STAM, STARD4, STAT5B, STK3, STN1, STRIP1, STRN3, STT3B, STXBP2, STYXL1, SULF1, SULT6B1, SUMF2, SUOX, SVIL, SYK, SYMPK, SYN3, SYNE1, SYNE3, SYNJ1, SYNPO2, SYT10, SYT12, SYT16, TACC2, TACR3, TAF4, TAFA2, TALDO1, TANC2, TARS1, TAS2R19, TAS2R20, TAS2R31, TAS2R50, TASP1, TCAIM, TCEA3, TCF19, TCTA, TCTN3, TEAD2, TERB1, TERF2, TEX38, TF, TFAP2B, TFAP2E, TFPI, TGFB3, TGFBR2, TH, THBS4, THEM4, THEM5, TIGD5, TIGD7, TIMELESS, TIMM17A, TIMP3, TINCR, TIPARP, TIPE3, TLCD3B, TM6SF1, TM7SF3, TM9SF4, TMA7, TMCC2, TMED1, TMED4, TMED5, TMEM107, TMEM120A, TMEM135, TMEM181, TMEM214, TMEM218, TMEM219, TMEM252, TMEM267, TMEM268, TMEM35B, TMEM39B, TMEM50A, TMEM8B, TMEM95, TMPRSS11B, TMPRSS4, TNFSF12, TNFSF12-TNFSF13, TNFSF13, TNFSF14, TNIK, TNKS, TNR, TOP1MT, TOP6BL, TOPBP1, TRA2A, TRAF3IP2, TRAF3IP3, TRAIP, TRAPPC6B, TREML2, TRIM10, TRIM24, TRIM26, TRIM32, TRIM39, TRIM39-RPP21, TRIM40, TRIM49B, TRIM5, TRIM6, TRIM64C, TRIML2, TRMT10C, TRMT5, TRMT6, TRPA1, TRPS1, TRPV1, TRUB1, TRUB2, TSGA10IP, TTC19, TTI1, TUBAL3, TUBGCP6, TUFT1, TXNIP, TXNL4B, TYW3, UBA7, UBAP2L, UBE2D3, UBE2G1, UBE2H, UBE2J2, UBE2QL1, UBE4A, UBLCP1, UCHL3, UCK2, UCKL1, UFC1, UGGT1, UNC13B, URM1, USP18, USP19, USP2, USP4, USP50, USP54, USP6, VAMP2, VAMP3, VANGL2, VARS2, VAV3, VCL, VCPIP1, VEZT, VIP, VPS25, VPS26B, VPS33A, VPS33B, VWA8, WASHC3, WDR35, WDR6, WDR81, WEE1, WIPI1, WNK1, WNT3A, WNT4, WNT9A, WT1, XAF1, XIRP1, XRCC3, YBX2, YWHAE, ZAP70, ZBTB1, ZBTB11, ZBTB2, ZBTB39, ZBTB4, ZC3H14, ZCCHC24, ZDHHC17, ZFP14, ZFP30, ZFP36, ZFP41, ZFYVE1, ZFYVE21, ZIK1, ZMYM1, ZMYM6, ZMYND10, ZNF10, ZNF133, ZNF134, ZNF140, ZNF175, ZNF177, ZNF232, ZNF263, ZNF266, ZNF268, ZNF287, ZNF333, ZNF362, ZNF366, ZNF404, ZNF423, ZNF436, ZNF512B, ZNF549, ZNF559, ZNF559-ZNF177, ZNF577, ZNF594, ZNF653, ZNF696, ZNF699, ZNF740, ZNF75A, ZNF785, ZNF804B, ZNF862, ZNF891, ZSWIM2, ZSWIM6

Column: genes-11-00268-s001.xlsx-Supplementary_Table5-Unnamed_1
Caption: Click here for additional data file
Genes (1582): AAAS, AADAC, ABCB8, ABCB9, ABCC5, ABHD12, ABHD17B, ABHD17C, ABL1, ABL2, ABO, ABRAXAS2, ACAD10, ACD, ACKR3, ACLY, ACSL5, ACSS3, ACTL7B, ACTL9, ACTN4, ACTR10, ACYP1, ADAM15, ADAMTS16, ADAMTS5, ADAMTS6, ADAMTSL4, ADAP2, ADD3, ADGRG6, ADIPOR1, ADK, ADORA1, ADRA1B, ADRA2A, ADSS2, AFF1, AGBL2, AGER, AGO2, AGO4, AIM2, AKAP5, AKIRIN1, ALDH1L2, ALDH2, ALKBH7, ALX4, AMBRA1, AMH, AMHR2, ANAPC13, ANAPC16, ANAPC7, ANGPT1, ANKDD1B, ANKRD10, ANKRD33B, ANKRD39, AP1B1, AP2A1, AP2A2, AP2M1, APCDD1L, APOA1, APPL2, APRT, ARB2A, AREL1, ARF6, ARFGAP2, ARHGAP1, ARHGAP12, ARHGEF11, ARHGEF40, ARID4A, ARID4B, ARL15, ARMC2, ARMC8, ARMS2, ARNT, ARPC3, ARPC5L, ARRB1, ARVCF, AS3MT, ASAH2B, ASB15, ASB8, ASCC1, ASCC2, ASNS, ASTN2, ASXL3, ATAT1, ATF7, ATG13, ATOX1, ATP10A, ATP11B, ATP1A3, ATP2A2, ATP2B1, ATP4B, ATP5MC1, ATP5MC2, ATP5MK, ATP6V0A4, ATP6V0D1, ATRIP, ATXN3, AURKA, B3GALNT1, B3GALT1, B3GAT1, B3GNT2, B3GNT8, B9D2, BAD, BBC3, BBS1, BCAS2, BCAS4, BCKDHA, BCL2, BCLAF1, BCR, BDH2, BDP1, BICC1, BICD1, BIRC6, BIVM, BIVM-ERCC5, BMP8A, BMP8B, BNIP1, BOLL, BORCS7, BPIFB1, BRAP, BRD1, BRD10, BRD3, BRD3OS, BRMS1, BRMS1L, BRPF3, BRSK1, BSX, BTBD10, BTBD16, BTNL3, BTNL8, BTNL9, BYSL, C12orf43, C14orf132, C16orf96, C17orf75, C18orf54, C19orf47, C1orf198, C1orf216, C1orf54, C1orf87, C20orf96, C2orf42, C4orf46, CABP4, CABP7, CACFD1, CACNA1D, CACNA1E, CACNG6, CALHM1, CALHM3, CAMK1D, CAMK2N2, CAMKK1, CAMTA1, CANX, CAPN3, CAPN9, CARF, CARMIL2, CARNMT1, CATSPERZ, CBARP, CBFB, CBX4, CBY1, CCDC112, CCDC125, CCDC149, CCDC17, CCDC18, CCDC182, CCDC42, CCDC51, CCDC80, CCDC88B, CCL19, CCNB1, CCT3, CD101, CD163, CD2, CD22, CD320, CD48, CD52, CD58, CD93, CDC14B, CDC25A, CDC37L1, CDC7, CDCA2, CDHR3, CDIP1, CDIPT, CDK1, CDK15, CDK17, CDK2AP1, CDK5R1, CDK7, CDKN2C, CDNF, CEACAM4, CEACAM5, CELF1, CENPH, CENPK, CEP85, CERT1, CES4A, CES5A, CFAP20, CFAP300, CFDP1, CFHR2, CFTR, CHADL, CHAF1A, CHAMP1, CHCHD3, CHD1, CHD4, CHI3L1, CHMP2A, CHMP4C, CHODL, CHRNB1, CHST6, CHSY1, CHTF8, CIART, CILP2, CIMAP1C, CISD2, CKAP5, CKLF, CKLF-CMTM1, CLCF1, CLCN1, CLCNKA, CLDN23, CLEC12B, CLEC17A, CLPP, CLYBL, CMPK2, CMTM1, CMTM6, CNNM1, CNNM2, CNOT4, CNP, CNTN1, CNTN6, COG5, COL4A1, COL4A2, COL6A1, COL6A6, COLQ, COMT, COQ5, CORO7, CORO7-PAM16, COX6C, COX8A, CPA5, CPLX1, CPNE2, CPNE9, CPOX, CRACD, CRCT1, CREB3, CREB3L1, CREB3L2, CREB5, CREBRF, CRIM1, CRPPA, CRTAP, CRYM, CSF2RB, CSNK2A2, CSPG5, CSRNP1, CSTF1, CSTPP1, CTBP2, CTCF, CTR9, CTSD, CTSG, CTSK, CTSS, CXCL1, CYB561, CYB5R2, CYB5R5, CYP1B1, CYP26B1, CYP2C18, CYP2C19, CYP2C8, CYP2C9, CYRIA, CYRIB, DACT1, DBN1, DCAF4L1, DCAF7, DCDC1, DCLRE1C, DCTN6, DCUN1D5, DDB2, DDI1, DDIT4, DDX28, DDX42, DDX52, DDX55, DDX56, DEFB114, DEK, DGKQ, DGKZ, DHCR24, DHX16, DHX30, DHX36, DHX37, DIS3L, DISP3, DLGAP3, DLST, DMAC2, DMBT1, DNAAF11, DNAI7, DNAJA3, DNAJB12, DNAJB7, DNAJB8, DNAJC4, DNAJC7, DOCK8, DOHH, DORIP1, DOT1L, DPEP2, DPEP3, DPH1, DPP3, DPP7, DPRX, DRD3, DRICH1, DSC1, DSC2, DSCAM, DSPP, DTHD1, DTL, DUOX2, DUOXA2, DUS2, DUS3L, DUSP14, DYNAP, DYNC1LI1, DYNLL2, E2F4, EAF1, EAPP, ECHS1, ECM1, EDAR, EDC4, EDDM3B, EDF1, EDNRB, EEF1AKMT2, EEF1E1, EEIG1, EFCAB3, EFHD1, EFNA1, EHD2, EIF2B1, EIF2B2, EIF2D, ELAC2, ELF3, ELK3, ELMO3, ELOVL4, ELOVL6, ELP1, ELP3, EMC8, EMC9, EMID1, ENTPD6, ENTREP2, EP300, EPDR1, EPGN, EPHA10, EPHA5, EPS8L2, ERBB3, ERBB4, ERBIN, ERCC1, ERI2, ERICH6B, ERP29, ESPL1, ESRP2, ESRRA, ETFRF1, ETV1, ETV4, EVC2, EVI2B, EVL, EVX2, EWSR1, EXOC2, EXOC3L1, EXOSC5, EZH1, F2, FAAH, FAHD1, FAM131C, FAM174A, FAM177B, FAM180A, FAM187B, FAM20B, FAM216A, FAM221B, FAM89B, FAM8A1, FANCL, FARP1, FBLN2, FBN2, FBXL19, FBXL4, FBXO33, FBXW12, FBXW5, FCF1, FCRL2, FCRL3, FERMT3, FES, FEZ1, FGF1, FGF11, FGF18, FGF6, FGFRL1, FH, FHL5, FHOD1, FKBP10, FKBP14, FKBP2, FKBP3, FMO1, FNBP1L, FNBP4, FNDC8, FNDC9, FNIP1, FOLR2, FOXF1, FSHB, FSIP2, FURIN, FUT9, FXN, FXR2, GABBR1, GABBR2, GABRA1, GABRA4, GABRA6, GABRG3, GABRP, GADD45A, GAL, GALNT4, GAPT, GARIN2, GARIN5B, GAS6, GATA5, GATC, GATD1, GBA2, GBE1, GDNF, GEMIN2, GFPT2, GFUS, GGT6, GINS1, GIP, GLB1, GLB1L3, GLG1, GLIPR1L1, GLIS2, GM2A, GNA13, GNAS, GNB4, GOLGA1, GOLPH3L, GPBP1L1, GPHN, GPN3, GPR132, GPR137B, GPR139, GPR22, GRB10, GRIK5, GRK1, GRK6, GTF2F1, GTF2H3, GTF2IRD1, GYPE, H2AC4, H2AC6, H2AZ2, H2BC21, H3-4, H3C3, HACL1, HAMP, HAP1, HAPLN3, HARBI1, HBE1, HBG1, HBG2, HCN4, HDAC10, HDDC3, HDGFL1, HECTD4, HELLS, HERPUD2, HES3, HEY2, HFM1, HGS, HHIPL1, HIC1, HINT1, HINT3, HJURP, HLF, HMCN2, HMGA1, HMGA2, HMGCR, HMGCS1, HMGXB3, HMOX2, HNF1A, HNF4G, HNRNPLL, HNRNPM, HOMEZ, HOOK1, HOPX, HORMAD2, HOXB3, HOXC12, HOXC13, HOXD10, HOXD3, HOXD9, HP1BP3, HPGDS, HPSE2, HRCT1, HRK, HS1BP3, HS3ST1, HS3ST3A1, HSD17B12, HSPA14, HSPA4, HSPB7, HTR3B, HTR6, HTRA1, HVCN1, ICA1L, IDI1, IDI2, IFFO1, IFNL4, IFRD2, IFT38, IFT80, IFT81, IGF2BP1, IGFBP7, IGFBPL1, IGSF9B, IKBKB, IKZF1, IL11RA, IL18BP, IL1B, IL2, IL25, IL36B, IL36RN, IL37, IL5RA, INA, INAVA, ING3, INHBC, INPP5B, INSM2, INTS13, INTS3, IPO4, IQGAP3, IQSEC1, IRAG1, IRAG2, IRF2BP2, IRF9, IRX2, ISL1, ITGA1, ITGA7, ITGB5, JMJD1C, JMJD7, JMJD7-PLA2G4B, JOSD1, JRKL, KAT2B, KBTBD4, KBTBD8, KCNB2, KCNC2, KCNH6, KCNJ10, KCNJ15, KCNK5, KCNK9, KCTD10, KCTD13, KCTD15, KCTD16, KCTD19, KCTD9, KDM2A, KGD4, KHDC3L, KIAA0040, KIAA0408, KIAA0586, KIAA0825, KIF5A, KITLG, KLF10, KLF12, KLF2, KLF5, KLHL1, KLHL10, KLHL11, KLHL12, KLHL25, KLHL27, KLHL29, KLHL8, KPNA4, KPNA6, KRAS, KRTAP2-4, KRTAP5-10, KRTAP5-5, KRTAP5-9, L3MBTL2, LANCL1, LARP4B, LARS1, LCMT2, LCN1, LCN12, LDAF1, LDHAL6A, LENG9, LEP, LEPROTL1, LGR6, LGSN, LHFPL2, LHX6, LILRB1, LIMD1, LIN7A, LMOD2, LNP1, LOC728392, LPAR5, LRBA, LRCH1, LRGUK, LRP1, LRP4, LRRC36, LRRC3C, LRRC72, LRRC8C, LRTOMT, LSMEM2, LSR, LY6G6F, LYSET, MACF1, MAD2L1BP, MALL, MAN1A2, MAN1B1, MAN2A2, MANEAL, MAP2, MAP2K5, MAP2K6, MAP3K10, MAP3K12, MAP3K5, MAP3K6, MAP4, MAP7D1, MAPK10, MAPKAPK5, MAPRE1, MASP1, MAT1A, MATCAP1, MB, MBD2, MBD6, MBOAT4, MBOAT7, MC3R, MCF2L, MCHR2, MCTS2, MCU, MDFI, MDH2, MDK, MED20, MED24, MEF2B, MEF2D, METTL21C, METTL2A, METTL6, MFGE8, MFHAS1, MFSD2A, MGRN1, MICAL3, MICU1, MKRN2OS, MLANA, MLH3, MLKL, MLLT10, MLXIP, MMAB, MMD, MMP16, MMP24, MMRN1, MNMIP1, MORC2, MPDU1, MPHOSPH10, MPHOSPH9, MPO, MPPE1, MPPED2, MRC2, MRGPRE, MRLN, MROH2A, MRPL12, MRPL51, MRPS21, MRPS5, MS4A15, MSH5, MSRB3, MSX1, MTCH2, MTF1, MTHFD2L, MTMR11, MTMR3, MTRFR, MTRR, MUC15, MUC3A, MUC6, MUTYH, MVK, MX1, MYBL1, MYBPH, MYCL, MYEOV, MYF6, MYG1, MYH13, MYO1A, MYO1H, MYO9A, MYOCD, MZF1, N4BP3, NAA15, NAA25, NAB2, NADK2, NAGK, NALCN, NANOG, NANP, NARS1, NASP, NBEAL1, NCCRP1, NCEH1, NCOA7, NCOR2, NDUFB7, NDUFS3, NDUFS5, NDUFS7, NDUFV3, NEFH, NEFM, NEK9, NELFE, NEMP1, NEU1, NF1, NF2, NFATC3, NFATC4, NGF, NGLY1, NINL, NIPSNAP1, NISCH, NKIRAS2, NKX2-3, NKX2-5, NKX3-1, NLE1, NLGN1, NLGN2, NMD3, NME8, NMRAL1, NOA1, NOC3L, NOL3, NOL4L, NOP2, NOP53, NPLOC4, NPR1, NPR2, NPTN, NR1D1, NR1I2, NR2C1, NR2F1, NR3C1, NR4A3, NRAS, NRDC, NRP1, NSD1, NSF, NSMAF, NT5C2, NT5C3B, NTAN1, NUDT6, NUMA1, NUP160, NUP210, NUP43, NXPH1, OAS1, ODAD4, ODF4, OGDH, OGFOD2, OIT3, OLA1, OR10AD1, OR10AG1, OR12D2, OR13J1, OR1M1, OR3A3, OR4A15, OR4A16, OR4C45, OR4E2, OR51E2, OR51I2, OR51L1, OR52E4, OR52E8, OR56B4, OR5D13, OR5D14, OR5D18, OR5M9, OR6M1, OR6X1, OR7D2, OR7G1, OSBPL5, OSBPL9, OTUD7B, OTULINL, OVCA2, OXSM, P3H4, PABPC4, PACSIN3, PAFAH1B2, PAH, PAM16, PAPPA, PAX5, PAX8, PCBP2, PCGF6, PCSK7, PCTP, PDCD10, PDCD11, PDE6G, PDIA6, PDK2, PDPN, PDXDC1, PDZD9, PDZRN4, PEAR1, PEDS1-UBE2V1, PEG10, PELI3, PFKFB4, PFKM, PGGT1B, PHACTR1, PHAF1, PHF20, PHF3, PHIP, PHRF1, PIGZ, PIK3R3, PIK3R4, PIMREG, PIPOX, PITPNM1, PITPNM2, PITX2, PJA2, PLA2G12B, PLA2G15, PLAC9, PLCB3, PLCE1, PLEKHA1, PLEKHA5, PLEKHA8, PLEKHG4, PLEKHJ1, PLOD2, PLXNA2, PLXNB1, PMAIP1, PNMA8A, PNN, POC1B, POC1B-GALNT4, POC5, POLB, POLD2, POLE2, POLK, POLR1G, POLR2A, POLR2B, POMT1, POP5, POU2F2, PPARGC1B, PPCS, PPFIBP1, PPFIBP2, PPIA, PPIC, PPIL1, PPP1R14B, PPP1R1C, PPP1R3A, PPP1R3B, PPP2CA, PPP3CA, PPTC7, PPWD1, PRC1, PRDM11, PRDM16, PRDX5, PRH2, PRKCI, PRLR, PRMT7, PROX2, PRPF3, PRPF39, PRPF40B, PRR13, PRR16, PRR22, PRR4, PRR7, PRRC2B, PRSS12, PRSS57, PRSS58, PSD2, PSD3, PSMA3, PSMC3, PSMD3, PSMD6, PSMD9, PSORS1C2, PSPN, PTBP1, PTCH1, PTDSS1, PTGFRN, PTGIR, PTHLH, PTK2B, PTK6, PTPN11, PTPN6, PTPN7, PTPRCAP, PTPRJ, PURB, PWP1, PYGB, PZP, QKI, R3HCC1, RAB20, RAB27B, RAB3B, RAB6D, RABAC1, RABGGTA, RABIF, RAD50, RAD9B, RAET1L, RALGAPA1, RANBP17, RANBP9, RANGAP1, RAP1GAP2, RAPGEF1, RASA2, RASGRF2, RASSF5, RASSF8, RAX, RBAK, RBAK-RBAKDN, RBM27, RBM4, RBM44, RBX1, RCCD1, RCOR2, RDH16, REC114, REC8, REEP3, RELL1, REST, REV1, RFWD3, RGP1, RHOF, RILPL2, RIN1, RIPOR1, RLBP1, RNF121, RNF169, RNF187, RNF212, RNF213, RNF217, RNF31, RNF7, RNFT2, ROBO1, ROMO1, ROPN1, RORB, RPEL1, RPGRIP1L, RPL35, RPL4, RPL6, RPLP0, RPP14, RPRD2, RPS6KL1, RRN3, RTL6, RUBCNL, RUFY2, RWDD2A, RWDD3, S100A13, S100A14, S1PR3, SACM1L, SAE1, SAMD14, SARAF, SAYSD1, SBDS, SBF2, SBNO1, SCAND1, SCG5, SCIN, SCN11A, SCNN1B, SCRN1, SCRT2, SDR9C7, SEC23A, SEC23B, SEC31A, SECISBP2L, SELENOW, SENP6, SENP8, SERINC2, SERPINA6, SERPINF1, SESN1, SETD1B, SETD5, SF3A2, SF3A3, SF3B4, SFRP4, SFXN2, SGCE, SGO1, SGSM3, SH2D3C, SH2D4B, SH3BGRL3, SH3GL1, SHBG, SHC1, SHISA5, SHISAL2A, SIDT2, SIPA1L1, SKIC2, SKIDA1, SLC12A2, SLC14A2, SLC20A2, SLC22A8, SLC24A3, SLC25A10, SLC25A22, SLC25A27, SLC25A37, SLC25A44, SLC26A1, SLC2A4, SLC35B1, SLC35B4, SLC35G6, SLC60A2, SLC7A1, SLC7A6, SLC7A6OS, SLC9A3, SLC9A5, SLC9B1, SLC9B2, SLFN14, SLIT2, SMAD3, SMARCAD1, SMC4, SMG6, SMG9, SMIM12, SMIM29, SMYD4, SNCA, SND1, SNF8, SNRPA1, SNTB2, SNTG1, SNX16, SNX2, SNX24, SNX33, SNX6, SOAT1, SP1, SP7, SPAM1, SPARC, SPARCL1, SPATA19, SPATA22, SPDYE4, SPEM2, SPEN, SPINK8, SPMIP10, SPMIP6, SPOP, SPRED2, SPSB2, SPTBN2, SPTBN5, SPTSSA, SPTSSB, SRARP, SRD5A2, SREK1, SSH3, SSR3, SST, ST13, ST14, STAM, STARD6, STAT6, STAU1, STIP1, STK11, STX2, STX6, SUGCT, SUGP1, SUMO4, SUV39H2, SV2A, SYDE1, SYNRG, SYT13, SYT4, SYT8, SYTL1, SYTL2, TAC3, TAF3, TAF5, TAGLN, TALDO1, TANC2, TANGO2, TANK, TAOK1, TARS2, TATDN2, TBC1D12, TBL1XR1, TBX15, TCTN1, TECPR1, TECR, TES, TESMIN, TEX101, TEX15, TEX47, TFAP4, TFB1M, TFDP1, TFEB, TGFB1, TGM6, TGM7, THAP9, THOC5, THRA, THSD7B, TIGD2, TIGD6, TIPIN, TJP2, TLCD2, TLCD4, TLCD4-RWDD3, TLE6, TLK2, TLN1, TLR1, TM9SF2, TMA7, TMED10, TMED2, TMED4, TMED6, TMEM106C, TMEM116, TMEM120B, TMEM126B, TMEM131, TMEM150B, TMEM151B, TMEM170A, TMEM219, TMEM222, TMEM240, TMEM273, TMEM45A, TMEM51, TMEM69, TMEM71, TMEM8B, TMEM91, TMPPE, TNFSF12-TNFSF13, TNFSF13, TNKS2, TNNT1, TOE1, TOGARAM2, TOMM20, TOMM70, TP53, TPGS1, TPH2, TPO, TPPP3, TPRG1L, TPT1, TRADD, TRAF2, TRAFD1, TRAPPC13, TRAPPC3, TRAPPC6B, TRAPPC8, TREX1, TRIM15, TRIM21, TRIM22, TRIM23, TRIM32, TRIM35, TRIP11, TRMT11, TRMT2A, TRMT5, TRMT9B, TRPC1, TRPM4, TRPM8, TRPT1, TSNARE1, TSPAN1, TSPAN12, TSPAN14, TTC7B, TTLL6, TUBA1C, TUG1, TULP1, TVP23A, UBE2G1, UBE2I, UBE2S, UBE2V1, UBE2Z, UBE3B, UBQLN3, UBQLNL, UBXN10, UBXN11, UBXN6, UCHL1, UCK1, UCK2, UFL1, ULBP3, ULK3, UNC45A, UQCC5, UQCR10, URAD, USP15, USP31, USP44, UTP4, UTRN, VAMP3, VASN, VCPIP1, VDAC3, VEGFB, VGLL4, VPREB1, VPS13D, VPS29, VPS33B, VPS37B, VPS45, VRK2, VSTM4, VTI1B, WASL, WDR12, WDR33, WDR37, WDR38, WDR4, WDR43, WFIKKN1, WRAP73, XCL1, XCL2, XPA, XPNPEP3, XPO5, XPR1, XRRA1, XTBD1, XYLT1, YAP1, YIPF4, YIPF5, YJEFN3, YLPM1, YRDC, ZBTB11, ZBTB17, ZBTB39, ZBTB4, ZBTB7B, ZC3H4, ZC3H6, ZC3H8, ZDHHC1, ZDHHC24, ZDHHC6, ZDHHC8, ZEB2, ZFPL1, ZIC1, ZIC4, ZIK1, ZMAT5, ZMIZ2, ZNF107, ZNF135, ZNF154, ZNF205, ZNF207, ZNF217, ZNF227, ZNF25, ZNF256, ZNF281, ZNF285, ZNF317, ZNF329, ZNF333, ZNF337, ZNF33A, ZNF385C, ZNF408, ZNF415, ZNF416, ZNF417, ZNF418, ZNF419, ZNF431, ZNF510, ZNF550, ZNF57, ZNF586, ZNF596, ZNF600, ZNF621, ZNF652, ZNF671, ZNF772, ZNF773, ZNF776, ZNF8, ZNF805, ZNF831, ZNF862, ZNRD2, ZNRF4, ZWILCH

Column: genes-11-00268-s001.xlsx-Supplementary_Table6-Unnamed_2
Caption: Click here for additional data file
Genes (19): ARL14EP, CDC42, FGD6, FHL5, GREB1, IL1A, IRAG1, KCNK5, KDR, LRP1, MEF2D, PHACTR1, PLCE1, PRDM16, STAT6, TRPM8, UFL1, VEZT, WNT4

Column: genes-11-00268-s001.xlsx-Supplementary_Table7-Unnamed_1
Caption: Click here for additional data file
Genes (14): ABO, CHRNB1, HLF, HSPA14, NCCRP1, OR4E2, POLR2A, SCN11A, SERPINA6, SLC35G6, SMAD3, TNFSF12-TNFSF13, VPS33B, ZBTB4

Column: genes-11-00268-s001.xlsx-Supplementary_Table8-Unnamed_1
Caption: Click here for additional data file
Genes (168): AADAC, ABCB8, ABO, ADD3, ADK, AGO2, AKAP5, AKIRIN1, ANAPC16, ARB2A, ARHGAP12, ARNT, ASCC1, ASCC2, BCAS4, BICC1, BIVM-ERCC5, CABP7, CATSPERZ, CCDC42, CDCA2, CDNF, CELF1, CHMP4C, CHRNB1, CISD2, CLCF1, CLDN23, CLYBL, CNTN6, CREB5, CTR9, CTSK, CTSS, CYB561, CYRIB, DDIT4, DDX28, DDX56, DPRX, DUS2, ELK3, EXOC2, FAM131C, FBXO33, FGF11, FGF18, FGFRL1, FSHB, FXR2, GABBR2, GABRA1, GATD1, GFPT2, GOLPH3L, HAMP, HLF, HMGA1, HNRNPLL, HSPA14, HTR6, IDI1, IDI2, IFRD2, IL1B, IL36RN, IL37, ITGB5, JMJD1C, KCTD10, KCTD9, KLF5, LENG9, LHFPL2, LIN7A, LSMEM2, MAP2K5, MB, MBD6, MDH2, METTL21C, MFHAS1, MICU1, MLLT10, MPDU1, MPO, MPPED2, MRPS21, MUC6, MYBL1, MYH13, MYO1A, MYO1H, N4BP3, NALCN, NCCRP1, NDUFS5, NEMP1, NOL4L, NR2C1, NRDC, NRP1, NSMAF, NUDT6, NUP43, OGDH, OR10AD1, OR4E2, OSBPL9, PAX8, PFKFB4, PHAF1, PLCB3, POLR2A, PPCS, PRDX5, PRSS57, PSORS1C2, PTBP1, PTPRCAP, PTPRJ, RCOR2, RDH16, REEP3, SCN11A, SEC23A, SEC23B, SERPINA6, SGSM3, SKIDA1, SLC12A2, SLC25A22, SLC2A4, SLC35B4, SLC35G6, SLC9B2, SMAD3, SMIM29, SMYD4, SNX16, SPDYE4, SPEM2, SPSB2, SPTBN5, SSR3, STAM, TALDO1, TANC2, TMA7, TMED4, TMEM219, TMEM8B, TNFSF12-TNFSF13, TNFSF13, TRAPPC6B, TRIM32, TRMT5, UBE2G1, UCK2, VAMP3, VCPIP1, VPS33B, ZBTB11, ZBTB39, ZBTB4, ZIK1, ZNF333, ZNF862

Column: genes-11-00268-s001.xlsx-Supplementary_Table9-Unnamed_1
Caption: Click here for additional data file
Genes (420): AADAC, ABCB8, ABO, ACAD8, ACD, ACKR5, ACSL5, ADD3, ADGRG6, ADK, AFDN, AFG2A, AGER, AGO2, AKAP5, AKIRIN1, ALDH1L2, ANAPC16, AP2A2, AP3B1, AP4S1, ARB2A, ARHGAP12, ARID3C, ARL14EP, ARNT, ASAP1, ASCC1, ASCC2, ATF7, ATN1, ATP6V1G1, B3GAT1, BACE2, BCAS4, BICC1, BIVM, BIVM-ERCC5, BRPF3, C15orf61, C1QTNF1, C1orf74, C1orf87, CABP4, CABP7, CACNA1E, CACYBP, CAPN9, CAPRIN2, CAPS2, CATSPERD, CATSPERZ, CCDC18, CCDC42, CCDC51, CCNH, CD52, CDC42BPA, CDCA2, CDK5R1, CDNF, CELF1, CEND1, CEP152, CEP85, CHCHD3, CHMP4C, CHRNB1, CISD2, CKLF-CMTM1, CLCF1, CLDN23, CLEC4C, CLIP2, CLYBL, CMTM1, CNTN2, CNTN6, COMMD6, CORO1B, COX8A, CR1, CRACD, CREB3L2, CREB5, CRELD2, CSPG5, CTR9, CTSK, CTSS, CXCL13, CYB561, CYRIB, DAB2IP, DCLRE1C, DDIT4, DDX28, DDX43, DDX56, DHRS7, DMRT3, DNAJA4, DPRX, DSC2, DUS2, DUS4L, EIF2AK1, EIF4A1, ELK3, EPDR1, ERCC5, ESRRA, EXOC2, FAM131C, FBN3, FBXO33, FBXO39, FGD5, FGD6, FGF11, FGF17, FGF18, FGF9, FGFR4, FGFRL1, FILIP1, FLYWCH1, FNBP1L, FOXC1, FSHB, FSTL1, FSTL3, FXR2, GAB4, GABBR2, GABRA1, GABRA4, GAPT, GAS2, GATD1, GFPT2, GLIPR1L1, GLIS2, GMCL2, GOLPH3L, GOT2, GPLD1, GPR22, GRHL1, GSTP1, HAMP, HAP1, HAX1, HDDC3, HDIP1, HECTD2, HELLS, HLF, HMGA1, HNRNPK, HNRNPLL, HORMAD1, HOXA10, HPS6, HSPA14, HTR6, IDI1, IDI2, IFRD2, IGFBP7, IKBKB, IL1B, IL36B, IL36RN, IL37, IL38, INTS1, IQCC, ITGB5, JMJD1C, KCNRG, KCTD10, KCTD9, KDM1B, KDM2A, KLF5, L2HGDH, LCNL1, LENG9, LHFPL2, LILRB1, LIN7A, LRRC8D, LRRN2, LSG1, LSMEM2, LY6H, LZTS2, MAP2K5, MAP2K6, MAPK9, MB, MBD6, MDH2, MET, METTL21C, MFHAS1, MICOS10, MICOS10-NBL1, MICU1, MKRN2OS, MLLT10, MPDU1, MPO, MPPED2, MRPL37, MRPS14, MRPS15, MRPS21, MST1, MTRFR, MUC21, MUC6, MYBL1, MYH13, MYO1A, MYO1H, N4BP3, NALCN, NBL1, NCCRP1, NDUFS5, NEMP1, NGF, NICN1, NNT, NOL4L, NR2C1, NR2F1, NRAS, NRDC, NRP1, NSMAF, NUDT4, NUDT4B, NUDT6, NUP43, OGDH, OLA1, OR10AD1, OR4A47, OR4E2, OR52M1, OR5AC2, OR5M3, OSBPL9, PAX8, PBX1, PBXIP1, PCNX4, PDGFC, PEDS1-UBE2V1, PFKFB4, PHAF1, PHYHD1, PIGN, PITPNM1, PLCB3, PLPPR3, PLXNC1, PMVK, PNPLA1, PODN, POLR2A, POU2AF1, POU4F2, PPCS, PPP2CA, PPP3CA, PRDX5, PRH1, PRKAR2A, PRKN, PRSS57, PSD3, PSG2, PSORS1C1, PSORS1C2, PSPN, PTBP1, PTCH1, PTGER1, PTGIR, PTK2, PTPN5, PTPRCAP, PTPRJ, RABIF, RANBP10, RBM47, RCOR2, RDH16, REEP3, RFC2, RFK, RNF31, RNLS, RPEL1, RPGRIP1L, RPS6KA4, RWDD3, S1PR3, SCN11A, SEC23A, SEC23B, SENP3, SERPINA6, SERPINF1, SETDB1, SF3B6, SGSM3, SH3BGRL3, SHBG, SHISA5, SHMT1, SIGMAR1, SKIDA1, SLC12A2, SLC12A4, SLC14A2, SLC17A3, SLC25A22, SLC25A30, SLC2A4, SLC35B2, SLC35B4, SLC35G6, SLC38A6, SLC46A2, SLC5A9, SLC9B1, SLC9B2, SMAD3, SMIM29, SMIM5, SMYD4, SND1, SNRPC, SNTG1, SNX16, SPATA31D1, SPATA31H1, SPDYE4, SPEM2, SPSB2, SPTBN5, SSR3, STAM, STRN3, STYXL1, SUOX, SYT16, TAC3, TACC2, TAGLN, TALDO1, TANC2, TANK, TBC1D12, TCF19, TEX55, THG1L, TIGD5, TIMM9, TLN1, TMA7, TMED1, TMED4, TMEM135, TMEM219, TMEM268, TMEM39B, TMEM8B, TMPRSS4, TNFSF12-TNFSF13, TNFSF13, TNIK, TOP6BL, TPI1, TPRG1L, TRAPPC6B, TRIM13, TRIM15, TRIM32, TRMT5, TSPAN4, UBE2D3, UBE2G1, UCHL3, UCK2, UQCC5, VAMP3, VCPIP1, VGLL4, VPS33A, VPS33B, XAF1, ZBTB11, ZBTB2, ZBTB39, ZBTB4, ZDHHC17, ZIK1, ZMAT3, ZNF317, ZNF333, ZNF773, ZNF785, ZNF804B, ZNF862
